Paper: PMC12257851
Gene lists read by software from the paper's tables and supplementary files (Rummagene). Names were converted to human gene symbols, whatever the organism studied; row order is not kept.

Column: 13019_2025_3530_MOESM2_ESM.xlsx-Sheet1-Genes
Genes (33): GSDMD PJVK CASP8 PYCARD CASP9 GPX4 IL1B NLRC4 CASP5 IL6 CASP6 NOD1 GSDMB NOD2 PLCG1 TNF NLRP7 NLRP2 PRKACA GSDMA GSDMC ELANE NLRP3 GSDME CASP4 SCAF11 CASP1 AIM2 IL18 CASP3 NLRP6 TIRAP NLRP1

Column: 13019_2025_3530_MOESM4_ESM.xlsx-02_DEG_sig_GSE26887-Unnamed_0
Genes (2416): CENPT IL33R TM7SF2 ATP1B2 NAP1L3 ITFG1 BAP1 EPCAM MSC APLF CETN3 SPATA6 TOGARAM1 TUBB8 TLCD1 SLC9C2 PLEKHA4 NFYC ADAMTS4 MPHOSPH9 VWA1 PTPRR METTL15 TMED4 XRCC4 C3 RESF1 LIPH NT5DC3 GLYATL2 SLITRK6 SNRPD1 C1orf162 BMP8A ANKRD11 HMCN1 OTUD7B GPR75-ASB3 PES1 SLC26A7 SACK1B HSPB7 SLC44A5 NTS OGN ZNF283 NCKAP1L OMA1 AIFM2 LRTM3 CFAP61 ZNRF3 SPATA1 PXN NDUFB5 USP4 CIC SLC50A1 PCMTD2 SEMA6A PFKFB2 DGKB ATG4C PROX1 CYP1B1 RFX3 FPR1 NEBL CEBPB IGFBP7 NES MLLT3 ZFP37 CMTM4 FMO4 DCLK1 RNASE2 MORF4L2 SERPINA3 MAZ TAAR2 FBXL20 ATP13A1 SRF MAPK10 SCD ANK2 CD300E C1QTNF9 SLC49A4 OR51B2 FBL COBL TRAF2 OR5M10 SPINK1 CSF2RB C14orf39 SLC36A4 PIGA POGZ MID1 RDH10 GBP7 RPS20 FGFRL1 ZNF780B C6orf120 RUNX1T1 TSPAN1 CEP170B TRIM22 SUMO3 EDEM1 LTBR LRRC34 NF2 GSAP CYTH4 KCNMB4 EMP3 GLTP IQUB INPP5E PLEKHM2 MARCO OR2L2 C8orf33 RGS6 IGBP1 PCDH7 IRAG2 OR5D14 FASTKD4 MAEL FGD4 CLTCL1 UBE2E3 ZSCAN31 BAG3 CCT3 ATF3 NFE2L1 OTUD1 METTL24 SVIL RIMKLB XIRP1 IP6K1 SPNS1 ZNF852 RGS5 BMP6 YBX3 GDPD1 KDM5C LILRA5 L3MBTL2 AMT SCYL1 SAXO6 ADGRG1 GPRASP1 SELPLG RUSC2 MAP3K6 ZNF713 SRM GRAMD1C PRPF19 FLNC PLK2 CYYR1 GNB2 NAGA THOC6 PKD1L1 SENP3 MPDU1 GNPNAT1 H3C6 FAM117A FASN PISD SEC61A1 PRKAA2 SOCS3 TUBG1 CARHSP1 ATG101 ZNF99 LPAR4 TTLL7 ANKRD2 SMPDL3A OR10G8 OR9A2 NFASC TESK2 DYNC2H1 OR4K1 CT45A5 WDR13 TUBA1B AKR1A1 GLCCI1 CUBN IFT172 SPNS2 METTL1 SOX6 FHL1 TMEM106B SDHC TIAM2 PLAUR ARPC1B AUP1 CEP350 COTL1 OLFML3 CDY2B OR4F29 JHY OR5H15 OR52E1 TNFSF10 CAMTA2 ZFP14 ATG14 TEAD2 ZMYND19 OAF NOSIP TCF3 CBX6 STIM1 CMYA5 CSNK1D AK3 RCC1 TLR2 USF1 THEMIS2 SPTLC3 MELTF SLC52A2 ZNF671 PLXNA1 CPE P4HB GADD45G MCOLN3 HAS2 SIGLEC16 GRK2 UGT2B7 SAMD9 FAM216B ZFP36 SLC1A5 FAM216A MIER2 NAPEPLD FCER1A RAN UGT2B11 GCG SLBP GRM1 KLHDC8B SLC35A2 NPM3 INTS14 DCAKD KCNMA1 OR6C6 ITGB2 KLHL40 KMT2A COLGALT1 PSMC5 IL24 ATG9A CEP192 TUBA4A MAP3K5 MROH8 ACSF2 PRDM1 MT-ND3 SCHIP1 URB2 GPN2 TCF4 ZNF766 ZNF14 CD163 USH2A HUNK MYO9B SMAD1 OSBPL1A HSPA6 EHHADH PDCD4 SECTM1 UBE2M DOP1A FAM204A KIAA0513 DNAJB14 MYH10 PRMT1 RTL8B OR1C1 VASP SLC25A27 NETO1 LMOD3 ANKRD46 SPEF2 RGPD1 SLC38A3 TBKBP1 CLEC4A IAH1 SNRPD2 VDAC3 RPS4Y1 COL21A1 KLHDC1 ZNF471 HERC1 BOP1 ZNF404 CD24 NUDT6 DCTN6 ZFAND2B FCER1G GGTA1 GPLD1 TMEM59 SYDE1 USP44 CAV2 LTBP1 PNRC2 TPD52L2 TOR1A ZNF280B RHOU SEC23B DVL1 RXRG SLC19A2 NSUN5 FNIP1 METTL22 GBP4 MRTO4 NEB PIM1 CD96 TUBA4B LIMK1 SCX YIPF2 ZDHHC16 TTLL11 PPP1R3A WDR74 PLAGL1 MEOX2 EIF3B OR10J5 CLASP2 ITGA7 BCR DDX39A GBP5 CTDP1 HAVCR2 LPCAT1 NANS HACL1 JAK3 OR8I2 NME5 ABCG1 RPA1 CDS2 ZNF626 CLASP1 ATP13A2 ACSM3 TIMP4 IL1R1 SIGLEC1 CDC37L1 EYA3 BBS4 ITGAX RUNX1 CC2D1B DNALI1 ITPKC MROH9 RIN2 FBXO16 ZNF479 SMOC2 MPPED2 RNF122 DPY19L1 IL4R PYCR1 GSTA4 ERGIC1 PFKFB3 PXYLP1 PFKP ALDH1B1 MBD2 HRH1 ACE2 ATP10D FCGR3A ANKRD30A LRRC37A2 TMT1B LDHA GCOM1 NCS1 ABCF2 RIPK2 GPCPD1 JTB LACTB2 STAMBPL1 ZNF44 KRT8 TBCEL RHOBTB1 FTSJ1 STEAP3 NRAP N4BP2L2 BAZ2B SLCO4C1 RANBP3L DZIP3 MT1A COL6A3 TMEM254 TIMMDC1 ABHD5 GAS7 OMD CCDC124 NAAA PRKG2 COQ5 S100A1 ZNF98 PPL IRAK1BP1 WDR4 SH3GL1 TAS2R19 MAPK7 CASP1 AEN CTSF GNL3 RCC2 ZNF391 ARHGEF10L OR51E1 APBB2 XIRP2 FAM78B ELL2 ZNF493 PPFIBP2 SEPSECS P2RY6 GAS2 RPS12 LRWD1 SEMA3D SCN2B SH3BGR VPS45 CLIC4 SLCO2A1 OR52H1 MFSD2A NDRG3 SLC25A30 CFAP263 XPC BBS2 ZNF181 FMO3 AMIGO3 ABCD2 SLC35C1 PCDH12 TET1 INMT PLK3 CCDC141 KANK1 SLIT3 ARAF SAMM50 LBH TINAG OR7A5 BEX1 SPP1 SGK1 MAL2 FAM227B NUP62CL P2RY14 NPR3 ABCB4 MSANTD3 ZC2HC1C SLC12A6 SCN2A ZNF630 TCAIM PLTP CEBPD TYW3 PPIA CCND1 PPP2CB EFCAB7 FGD6 RPS4Y2 FAAP100 MLYCD CD2BP2 TDRD3 ARHGDIA TMEM43 MICALL2 ZBTB20 BAG6 LRRC59 MYDGF ST14 RAB35 PLCZ1 SLC40A1 NXPE2 MXI1 GRWD1 MAPRE3 SRBD1 NBAS ATP1B3 SHMT2 PDCD11 RAB28 GOT1 ERI2 KCTD5 LAMA3 SLC38A11 C10orf71 GMIP FBXL4 ASB1 ISCU CFL1 MBD5 CRB1 IFRD2 CIRSR PFKL SPINT2 NAALADL2 TESK1 ZBBX ACP6 AKAP7 EMC6 AMPD2 DMC1 CDH9 DOLPP1 UBASH3B ADAM32 ADAMTS15 ARMC8 PARVG MTURN ATP6V1G2 NOC2L HOXB2 UGP2 CCT6A DPH5 CD180 ADSS1 EEF1B2 DEFB107A MED16 QTMAN SPHK1 KBTBD3 CCDC180 ECH1 XYLT1 EXOC6 PHF23 SPR C3orf52 DHRS1 PMS2 FOSL1 IFI6 SHKBP1 ZNF418 CCNG2 CNTN4 EPHX2 LARP6 PIK3IP1 UCK2 NXPH4 KAT2B MYCBP EGLN2 ZNF429 AMY2B PHC3 ZNF844 ALDH1A3 AREG KBTBD8 C2CD5 ELF3 GLUL TMEM242 ARHGAP1 VRK1 OR6K2 APBB1IP NICN1 NAGLU MSH3 OR11H1 TRIM64B TNFRSF1B PREB DRAP1 ZNF177 SGIP1 DMGDH WWC1 TAS2R50 SPHKAP PTX3 SRP72 EXOC6B ACTA1 PEA15 ID2 CAMKK1 ZNF33B EEF1AKMT2 CCNYL1 RAB9A RBM43 HSFY1 RBM4B ATF7IP TXNL4A APBB3 ZNF875 METTL25 MICOS13 NUTF2 RPSA POLD2 MAPDA BTN3A1 LILRB5 ACTG1 TEAD4 FMNL1 INPP4A ZNF846 BCL2L1 TRIM28 ARF3 NUDT7 TRIM55 DHRS7C MAFB CTSB SUCLA2 KRTAP9-2 CYBRD1 ZCCHC7 PAG1 FAM174C FDFT1 ATOSB TMPRSS11F R3HDM2 PURB BTG1 CARM1 TTLL1 ATP2B4 CEP112 ZNF518A ASB4 ANKRD36 OR2D2 SLC4A2 DDR1 UBE2D1 AFF3 BBS9 CLEC2A ABCB6 CLCN7 LIMCH1 VWA5A SLAIN1 ABI3 TNFAIP6 DBNL RAB5IF TAAR8 ZNF827 ZKSCAN1 EAF2 NOP10 IPO4 PCDHB12 PLXNA4 ATF5 CCDC30 SOCS6 CDKN1B PRDX6 ATAD3A OR4F15 ZNF513 CDKN1A RPN1 IPCEF1 CYBC1 PGD CRISP3 RORA DDI2 ANKRD13B LITAF UBAC1 CCDC3 MYL6 ATP8A1 CHFR SPAG16 RAB12 FMO5 CD68 RXFP2 NOC4L ZNF492 C1QTNF9B SESN3 CD276 PRXL2B RCN1 TAFA2 AIMP2 LOXL4 NPAS2 RNF10 TENM3 ZNF91 PRDM5 CRYM VEGFC RIC8A ZNF490 MBD3 LMOD1 IFI30 ANXA6 ADAM8 EMILIN2 CENPC ZNF25 NPHP3 GLIS2 ITGB5 DNAI3 ARRB2 IFT70A LAIR1 BLZF1 GPR63 ZNF438 SLC38A12 ARHGEF37 HLA-DPA1 YDJC PUSL1 OR5T2 PTCH1 SRPX SAMD12 NR1H2 OR8B3 LARGE1 EIF2B4 RDH5 OR2J2 NOP56 ZNF730 SLC7A2 DAPK3 GUCA1A DEFB130A NIBAN2 EIF6 TRIO CHCHD2 PRKD1 GSTM2 CILK1 LGR5 DUSP19 GART TMEM116 DHX16 PCSK5 ENTPD6 PLCH1 EHD3 RPLP0 ZPR1 EPHA5 EIF2AK2 S100A16 ZBTB45 TM6SF1 ATG4D SVIP OR10K1 DKK1 ETF1 FAM219B UROS MAT2B MCF2 SLC3A2 IFT80 CCT5 ASB11 RPS6 RPS8 DENND1B TAF5L BCL2L11 RRP9 SELENOS ZNF622 RAB11FIP5 WDR55 IRAK1 DNAJB2 CCDC9 CX3CR1 APH1B CCDC110 YPEL3 ZBTB42 PLPPR2 IGSF1 SH3TC2 POLI AQP9 MYC FAXDC2 EPB41L3 NACC1 CFD MT-CO3 OSMR UPP1 FBXO25 FAIM2 MTHFD2 VAV1 NIN LRRC61 DIRAS3 AUH PACRGL NHERF1 SREBF1 ZNF577 ORC3 EFCAB5 BABAM2 FCGBP ITGAM TIPE3 FHL5 MYH9 PTP4A2 CLNS1A CCNI SLC16A3 SLC16A10 MIPOL1 MEDAG PSMD3 CRAT FURIN ZNF658 IKBKG HARS1 EBNA1BP2 BRCA1 LRRC49 RPS6KA1 RARRES1 DMPK DORIP1 ASB15 RPS2 ADRA1B CD274 PLCE1 SLC5A7 USP31 CDR2L GALK2 STK33 THOP1 UGT2B28 CAPS2 BCL9L ALOX5 PFDN4 PILRA RBM3 CHRNB1 PRPF4 ATP5F1B TRMT1 LIPT1 MAP2K7 WFS1 PPRC1 PTPN23 SLC25A40 NBEAL2 ASPA GPALPP1 TIMM17A CASKIN2 OR5B21 ITIH5 ACTB PPA1 TNC ZNF107 COL6A1 SEMA5A LRRC8D ADRM1 PREX2 MLKL RACK1 NGFR CHI3L1 YIF1A SNRPC SCUBE2 MAP2K1 PTPN13 CAPN1 FLII COX7A2L TTC3 C4orf33 HEMK2 CYP2U1 TNFRSF1A SERPINI2 SLFN12 LCLAT1 NCKAP5 UBE2J2 ZNF214 ZNF808 PRAMEF14 THEMIS FHL3 DOT1L ANKRD13A ZNF71 SMIM30 BCAT1 CFAP54 FGF2 TKT MAF1 RRAS2 PPWD1 WSB2 KLHL24 USP17L15 TXNDC16 TAX1BP3 WRAP53 GATAD2A SAT1 PDK2 OLFML1 NOP2 PDIA4 ZNF680 NNMT MYH11 ABCA10 IARS1 TMBIM1 RCAN3 SETD1A MTCH1 PYGL TIPARP SULT1C2 ILF2 TRIM45 TINAGL1 CSRP3 OTUD5 DDX4 MUC3A PCBD2 MUS81 PDHB CDADC1 RABGAP1L GJA5 STXBP6 MAB21L1 NCOA2 STK35 RPE65 ZNF536 TBC1D10B ZNF546 TMEM214 CTSO TBC1D2 ZBTB25 MYCT1 RFTN2 OR6C76 CCNQ CD248 ARHGEF6 SERPINA1 COQ9 HLA-DQA1 RBMY1J MMACHC SESN1 LILRB3 TARS3 DDX21 UACA RAB15 ITGA8 DSC1 MIF HSPB1 C6 PDE4D SIK1 CCDC125 RALGPS1 PEX5 MAP3K8 ARHGAP15 TCEA3 KRTAP1-4 GHR TUBB4B OR4M2 FZD4 ZNF316 CNTLN ANO3 ZNF248 SMCO1 PANX1 PALMD SLC27A4 KRAS IAPP FIRRM ALMS1 HIVEP3 ARHGAP28 ZNF519 FMO2 LRRC4 EIF1AY TTBK2 AAAS MYO1F TLR3 EFCAB13 SLC2A3 ZFY SLFN13 NT5C1A SH2D2A REXO1 DPP10 FGR SLC25A39 HCK ZNF30 RMDN1 PSMB6 POLG ZNF66 TUBB3 TMEM232 FGF1 CEP162 PGAP2 DEFB105B PLIN3 OR9H1 H3-5 DAGLB KCNJ3 MTRES1 PRTG IFI44L DUSP5 CSDC2 UNC79 PACRG XRCC6 ANPEP SCRIB ZBTB7B FBXO40 OR2M5 MCOLN2 ETFA ACOX2 RRS1 PRKN EFHD1 R3HDM4 KIAA0825 NSMF CD59 SCAMP2 PIK3AP1 HACD4 NEO1 OR51A4 STIP1 POTEC GLT8D2 HK2 MPRIP AQP3 THBS1 IL15RA LRCH4 C11orf52 AKAP8 ICAM1 C5 KRTAP19-8 H1-0 DCLK2 ZNF717 OGFR NOL6 PBLD CHST3 YIF1B FADS1 SH3BGRL3 RNF25 PLAU CENPB PTCHD4 VPS13A FRMD4B NABP1 LRRC37B MAD2L2 TNNT3 HM13 OSM PLA2R1 CDV3 ABRA GPAT4 AGO2 IFIT1 UGT2A3 CC2D2A ADAM22 AHCY JUN OR8G3 NDC80 CYB5D2 LYVE1 POPDC2 PRUNE1 CEP57L1 CRIPT FNDC1 CYBB F2RL1 JPH1 FTSJ3 SLA KLF6 STX4 ZNF596 FOSL2 RMDN2 DCAF6 ALG3 THSD1 COLGALT2 PSME2 PTTG1IP MAPK13 CRYGS ATP6V1F LRRC7 DNAI7 SCAPER ZNF593 ORMDL2 PDE1A MRPL3 MAN2B1 RAD54B PFAS RBM42 SLC22A5 VPS37C LGR4 CRISPLD2 BCAP29 LETMD1 LILRB1 PPP1R9B ACTA2 FADS3 TSSC4 CCDC86 CAMLG DNAJB5 KCTD7 FUS SPATA18 C5AR1 GTF2A1L STBD1 MT-ND4 JAGN1 LTA4H DNAI4 OR6C3 MCFD2 PNPLA6 EIF4G1 ARHGAP9 LIPG GRID2 RTN4IP1 CTSK NAALAD2 HGS FCN3 SPI1 P2RY2 HLTF SERTAD1 NIT2 PRKCD P2RX5 PTGER2 ABCC3 DTNA LRRC8A SLC1A4 CEP126 TMED3 GALE MYLK NEK1 ABCA8 PALM SGCB CHD6 RELA RNPEPL1 AS3MT ANKRD45 PITPNM1 TCEAL6 ZC3H3 BCL3 SLC9B1 SH3BGRL OSTN CEMIP2 ART4 LRRCC1 EGF ZBED4 OCIAD2 RPS6KA4 TUBB2A PLCB4 PTN GAR1 BIVM OR8H1 XAF1 TUBB G6PD COX18 CORO7 TRAF7 SCN3A NNT TRHDE TTYH3 UBTD2 IGF2BP2 ANKMY2 ALDH1A1 DPP3 HMGN2 IFT25 AMY2A MYL4 APOO FERMT3 SLCO1B1 LMNB2 FBXL5 SEC24D GZMK MAP1S PLOD1 GARNL3 KIAA0040 ALPL PLEKHO2 TINF2 ZNF724 SLC25A26 CCL11 SEMA4B WDR1 FAM20C MYOM2 LRRC28 SEMA3C NMNAT1 KLRF1 SULT1C4 ADAT3 ACADSB TDRD1 GRK4 ASZ1 SLC11A1 SPRYD3 SEMA6B SLC25A25 ADAMTS8 DRC3 CPEB3 CORO1A HJV BBS10 SLF2 AASS BEX3 TAF6L OR6K6 SLC14A1 EIF4EBP2 CC2D2B RNF126 SLC2A1 CHAC1 CILP SYT7 RYR3 WAS ARV1 PIGW PER1 PSMD2 RPL29 PLA2G2A NOP16 RGS16 MT1M ACSL4 TP53INP1 ABCF1 TRIR DAZ4 SEMA3F OPN1SW ZNF610 KLRG1 PRKAB2 HNRNPAB HSF1 MICB OGA APRT CPQ FGGY CCR1 S100A12 CNOT12 ABCG2 TOB1 CFAP70 SLC25A21 SERPINB8 FNDC5 TMEM71 FRZB TBC1D32 DHCR24 CHRNA9 IL6 CLEC9A TRIM49C LIG4 ANKRD52 DGKD DNAH14 CPT2 GAP43 TFRC SWT1 CDCP1 DOK2 FAM222B C19orf47 UQCC1 P2RY11 GNL1 LRRC45 MBOAT1 OSBP2 OR2F1 RNF180 HILPDA MTFP1 POLQ GMPPB PHF3 DSG1 MAD2L1 CNGA1 PDE5A SLC38A5 TMEM165 DCUN1D5 MIIP LRRC8B CHSY1 LDAF1 SLC29A2 SOX5 HMGCLL1 BCAR1 FBRS SNCAIP OR2D3 PRELID1 SMIM8 STRN4 KYAT1 DDX6 KLHL41 IFIT2 PEDS1 CTAGE15 CRISPLD1 NEK5 OR4K5 KLRD1 AGTPBP1 S100A9 GTF2IRD1 CLDN4 DDX60 KATNAL2 EMILIN1 AKAP1 ADAMTS9 C1QTNF7 RETREG1 GRB2 VWA8 MATN2 LRRC38 ANKH SBF1 ORAI2 NKX3-1 KIAA1328 PARD3 OTOGL POP7 ARMC6 BCAS3 DNM3 OR5D3 HTR2B UBL7 RNF149 CLCF1 EIF3I PAFAH2 BTBD8 ANKRA2 TRANK1 CFAP44 OR8K5 SGCD CCDC191 KANSL1L MICU3 TNIK LRP1B AP5Z1 GJA1 CHAC2 CTSZ OR14A16 LDB2 PEX12 FAM13C PCDHB5 CORO1B CDC42 XG HPCAL1 CCDC85C FKBP11 RANBP6 AGFG1 CARS1 PI4K2A CSRNP1 CDH23 TUBB6 MINDY1 BICRAL TCEANC NAA20 ZFP90 OR2AP1 CTIF PTPRH IMPDH1 SLC16A4 AGTRAP OR13D1 CHODL HIF1A PXMP4 PTPA PFN1 ARHGAP23 PPM1G GBGT1 SLC25A20 SEC14L2 ARFGAP1 NRSN2 PUF60 SF3A2 STAU2 FHIT SLC17A9 HYKK RANBP17 KLF12 MME ECM2 MON1B ENTREP3 LY75-CD302 KLHL7 PIWIL4 TMED9 CCL2 FBXO32 STRAP TENT5B TCOF1 MFF HSPB2 HMOX1 ATP6V0C PARD3B SLC5A6 GNA11 SLC16A12 IMPACT CLYBL CCDC171 IFITM2 EIF2S2 ZNF528 OR10H4 OR2B6 LOXL3 ABCA9 RIOX2 SLC6A1 RRAD KCNJ2 POLR3H KLHL13 PIK3R5 PLEKHA5 YWHAH LRRC39 OR2J1 TMEM259 CDC42EP4 SLC44A2 RAD23A GPR75 TMEM135 ING4 OSGEPL1 SEC13 TRIM3 DDX56 TAMM41 ETFDH RERGL STAB1 PTH SPTB CHGB RELB PHKG2 POPDC1 BLOC1S3 ITGA3 OR51B4 SERPINB10 CDK5RAP2 ENO1 JUND MCRIP1 CCDC137 STRADB MAOB OR4K2 LMO3 CD36 LRP10 LHFPL2 PIP4P2 DRC4 SELENON CBS TREM1 DLG1 LRRC25 MYD88 SLC16A7 GABARAPL2 NTRK2 UAP1 GPR52 USP13 SNX11 RYR2 AK4 KHSRP MLLT1 TMLHE ZNF836 ZNF606 ZNF627 PGLS YRDC RAB3IL1 ANKRD36B PTPN1 POR PRKG1 FZD7 OSGIN1 CARF SUN2 RNF145 ZBED8 SLC7A5 SERPINE1 TM9SF1 ZNF235 GMEB2 EEF1E1 ENTPD1 IPO5 SPEG MRPL16 TBCK TAS2R42 ZMAT1 PGF CNN1 NR2C2AP AHDC1 BID TIMP1 HMGB2 GJC1 ANKRD29 TUBA3D HNRNPL HRH4 FAM47E THYN1 TXNDC17 NF1 FLACC1 UBE2S MID1IP1 TANGO2 SATB1 DHRS7 SDCCAG8 PPP1R14C S100A3 IFITM3 IPMK AVEN OR6B1 MAGED4 DCUN1D3 RRP1B ZNF273 CD320 DPH2 CFL2 ZCCHC2 DEPTOR PECR TBC1D19 KCNG2 CD200R1 NPAT NUDT4 ZNF233 IFNG FBXO48 HYOU1 COL14A1 SPIN1 SLC9C1 PARP3 SEC16B PCYOX1 GDPGP1 PELO CCDC39 PEX1 ZNF285 VSTM4 HADH VSIG4 OR2L8 LAPTM5 TSPAN7 RPRD2 KLHL38 CLPTM1L JAM2 DNAAF9 ZNF684 FSTL3 HLA-DRB1 SSR3 ADGRE2 COL9A1 NCLN LRRTM4 KIAA1671 FAM117B AP1B1 ARL15 PCLO CTPS1 ABHD10 VSIR KCNK6 HNRNPF OR2J3 CPT1B N4BP2L1 BDH2 CRBN ACLY LAD1 UTY BAGE3 ZNF763 CCDC159 CALU CD63 CFAP58 ATP1A1 SHLD2 SPAM1 TMEM182 SART1 NEK3 INTU THAP6 AFM ZC3H6 CYB5R2 LIAS RCL1 SOX9 RAPGEF2 ARG2 FKBP2 FGF12 ERRFI1 PHGDH ASB14 PROSER3 NACC2 RPP40 PIEZO1 GPAM DPY19L2 WDR46 TSC1 GFPT2 ERVMER34-1 GLRX HNRNPCL1 ZNF292 PPP4C SYF2 CCT2 ITPRIPL2 IGSF10 TCP11L2 EIF4EBP1 SLN SZRD1 MRTFB FRK DTWD2 SAMD9L APBA3 ALDH5A1 PLD1 VARS1 FOLH1 CAPN6 ZFP30 CNBD1 MT-ND5 GADD45B TAS2R4 PDE7B SLC16A9 WDR49 PTCD2 PTCH2 SMARCA2 OR10A7 TYMP NANP OR8B4 PPP1R12B RRBP1 AAK1 JDP2 HDGF FAM217B VAMP8 CSNK1G2 CLEC1B HMGN3 C12orf75 ZNF184 SELE NSUN3 C11orf96 MMP19 ZNF483 EIF4E MRPS21 SPX DNAJC19 VGLL4 REPS1 MEIS1 NCF4 VPS26C CR1 DMTN PINX1 SLC7A1 ARHGEF9 ACADL HTRA1 SLC16A14 DUS3L LDLR ZNF527 YKT6 CNTNAP3B TBL2 C6orf163 CENPV IRS2 ZNF224 AMOT TUBA3E SHROOM3 MFSD12 PPP1R14B ELOVL6 ZNF385A TMEM131L KLRC4-KLRK1 CTSC DAZAP1 SPTSSB POPDC3 EMP1 PPARD SLC12A9 SLC39A7 RPL36AL SFRP4 BRD4 DOCK2 AKT3 CA2 ASPM ORMDL3 SEC61B NBEAL1 CDKL3 ADSL USP12 PUS10 SIGLEC9 VDR TMEM14B CHMP4B DUS1L TBL3 NUF2 TNKS KCNN3 OR51F2 ZNF704 TMEM260 OR6P1 LCA5 PRKAR2B FLOT1 CTDSPL NECTIN2 GAGE12F CRABP2 CCDC93 PDPN SYT16 SNRPB ULBP3 DHX37 ATP1A3 ERMP1 AMPH HDAC9 CRISP1 CREBRF ADAM19 CRIP2 DRC8 MUSK RPS6KA6 WDR73 APOBEC3C KCNIP2 BEND5 GABPB2 CCL5 LAMA4 HTR4 DNAJC28 ZCWPW2 ABHD11 ARHGEF28 RTL9 RCBTB2 ADAMTSL1 RAB30 RPN2 RCAN1 NKX2-5 PGAP4 ZNF676 SLC38A6 ATAD3B JPT1 GRK6 SCP2 PANK1 ZFP2 TPCN1 PLOD3 TCEANC2 ZNF737 SLC39A1 PTPN20 ICOS RANBP1 SETMAR SNUPN DNAJA4 NECAB1 SLC39A3 MGST1 HSPA2 LRRK2 FGFR1 UGCG PPP1R1C MTA2 RHBDF2 TRAK2 RPS7 BMP4 OR10R2 CITED2 WDR48 PRPSAP1 FEM1B YPEL1 TPD52L1 PTPRU FRMD8 SLC22A4 ARHGEF40 EPHA7 DCAF13 MOB3B HMOX2 ZNF85 FITM2 SDF2L1 AMMECR1 PPP1R27 ARPC5L ZNF253 ALKBH3 OR5K3 ABHD4 SLC39A14 MAP2K3 ITPA EFCAB11 ADAM11 KIF27 PMEPA1 SLC25A4 GNG7 PARP8 CDON UFSP2 TMEM140 RRAGD MGST2 CEP120 EIF5AL1 ZNF254 SURF4 GALT PPP1R18 HTN3 RBPMS2 RRP12 CDH6 SLC2A14 PDIA6 TUBA1C SLX4IP NECAB3 LMCD1 SPG11 SPRY3 ZNF415 MRTFA CBY1 ABHD15 SLC25A44 RUVBL2 DSG2 MRGPRF SH2D4A JMY JUNB CYSLTR2 RAD9B THNSL1 PDAP1 SGPP2 B3GAT3 STXBP2 MGAT2 RGN LAMC2 GOT2 HSPBAP1 NRK GTF2F1 SERPINH1 WDR17 SAP30BP BYSL RASSF1 PON2 RHOG SIRT5 KDM5D HLA-F TNFRSF12A NEK10 CCDC28A BLTP1 TFE3 RNPC3 CPED1 USP38 BRMS1 CMBL LTV1 CCT7 CGNL1 CD44 NRG1 PVR TUBE1 SMPD2 DEFB128 RGS7BP RPS19BP1 RPL35 KCNAB1 MSR1 DNAH8 SCARB2 MAP2K5 HEXA MROH2B DTX1 FPGT-TNNI3K LCP1 BLVRA SGMS2 NTN4 STX17 CAVIN2 NEU1 PCCA THSD7A IL17RA KLHDC2 APMAP AKAP11 ERF CLK1 ST8SIA6 ICA1L OR5AK2 OR2W1 RBM47 CHRDL2 NMNAT3 SLC6A15 SNIP1 ABI2 ZNF705D LIF MVP MCMDC2 GBE1 NUP188 PAMR1 ATXN7L1 PRICKLE3 ZNF598 HAPLN1 RPS17 MDH1B ARHGAP11A TSPAN6 ZNF160 GPR174 SBNO2 PLAG1 GSTK1 PNO1 S100A11 S100A8 SSPN RPS3A TBC1D25 DDX60L NFKBIZ FAM90A7 MTX2 TRAK1 NFKBIB USP9Y ICE2 MNS1 PLP2 INTS15 TYROBP HERC6 CHMP4C KCNA5 ZNF277 ACAD10 FAM13A MAFF SNAI1 POFUT3 NPPA SPCS3 ZDHHC15 KRTAP21-1 PNRC1 OR51L1 ANO5 LY96 PPIL6 RORC A4GALT ZNF706 TMEM126A KIAA0930 DEFB109B DHRS11 ALYREF CYP4X1 FAM110B ACAA2 POLB GOLGA8O PHTF2 FAM162A PCDH15 AP3M2 PPP1R3C SLC25A1 GFER ARHGAP19 TRIM43B SCN4B EFHC1 PXDC1 TBC1D31 TFDP2 STAT3 TMEM86A EIF2D DLK1 NKAIN3 NRBP1 FREM1 ATM SPDYE8 PKNOX2 ABCC9 EFCAB6 ELP4 OR4C13 CES1 KIF1B LMOD2 TSPAN17 KLC2 PDK3 TMUB1 HSPE1 DPM1 TP63 PTGDR SLCO4A1 GUF1 FAM162B CNOT9 SELL UBE2NL SPOCK1 SYT14 TBX5 PGAP6 MYOT ANKRD6 SELENOP RAMP1 LYPLAL1 RPL39 RPL22L1 EIF4A1 ATXN7L3 ZYX CDK2 ZNF280D ZNF564 LIPJ TXLNB ANXA2 NME1 OR2M7 RAD51AP1 NAMPT PMP2 HEG1 SUMO1 OR5H14 TET3 MSN PPP6R1 MIDN SNCA ITGA5 TRIB1 CACTIN TRABD DDO DDX3Y SLC20A1 PLEK TRPC1 KIZ ACKR4 KLF16 ARRDC3 BCL2L2 ZDHHC9 SVEP1 LGALS1 PRELP PDE10A UBE3B EZH1 CLTB PEX7 P2RY13 RPS5 LILRB2 RANGAP1 TSPAN12 SCAMP5 CD101 C11orf65 CSRNP3

Column: 13019_2025_3530_MOESM5_ESM.xlsx-Sheet1-FAM90A7P
Genes (164): ABHD4 COL9A1 USP12 SPCS3 MORF4L2 ECH1 DLG1 DMTN IL33R VWA5A CES1 NANP EHD3 STIM1 CRAT NFYC GNL3 TNIK AAAS OR8B3 SSR3 DHRS11 ELOVL6 CPT1B LAMA3 RBM3 IFI6 ANKRD30A PALMD RPS6 ABHD11 SNRPD1 SRP72 IPO5 PARP3 CILP PNO1 SMAD1 RAN ACE2 IARS1 FAM216A EDEM1 CD274 MRPL3 CDC42 FGF12 LTV1 DIRAS3 SDHC FAM110B UGT2B7 UBAC1 ACOX2 UGCG YPEL3 TPCN1 RPS3A CCL11 OCIAD2 GRM1 RNF145 CFL2 DNAJC28 RPS12 HJV UGT2B28 SLC16A9 ADSS1 ACADL MYH11 RPS7 RCL1 PARD3B MEOX2 RIOX2 SLC36A4 UGP2 RANBP6 CDC37L1 C3orf52 IL24 MAOB CLTCL1 APBB2 TAX1BP3 ZPR1 AMPH ABCA8 CCDC159 USP38 SPR NOP56 TXNDC17 SLC25A20 OR2J2 USP4 TANGO2 RIN2 LGR4 RAB9A MYLK ZC2HC1C REPS1 WFS1 TMEM126A FHL5 DPP10 TARS3 PIGW VGLL4 TM7SF2 RPL39 FAM162B BCAP29 APBB3 DCAKD UAP1 TIAM2 RPSA ARMC8 COQ9 TMEM86A KRAS CCNYL1 CYP4X1 HSPE1 DCUN1D5 GPR75 FGF1 GBE1 UBL7 HTRA1 SHLD2 UBE3B PDK2 DHRS7 PCSK5 NFE2L1 FGD4 LRRC8B PTN PHTF2 CPE GNPNAT1 CTSF FKBP11 OR51A4 AMT SPOCK1 MINDY1 LCLAT1 SLC20A1 MMACHC CCT2 CNOT9 C6orf120 CTSC DRC4 POPDC2 JAGN1 OR7A5 PCDH12 NECAB3

Column: 13019_2025_3530_MOESM6_ESM.xlsx-down-PHTF2
Genes (76): CTSC SPCS3 CDC42 DHRS7 IPO5 CCT2 RCL1 DLG1 NOP56 NANP CILP C3orf52 UGCG IL33R RNF145 LCLAT1 RAB9A PNO1 CFL2 RPS6 TNIK MORF4L2 SNRPD1 ZPR1 OCIAD2 GNPNAT1 TIAM2 JAGN1 BCAP29 RPL39 C6orf120 SHLD2 REPS1 TARS3 USP38 SRP72 IL24 KRAS CCL11 RBM3 LGR4 GPR75 HSPE1 FAM216A EDEM1 MRPL3 SSR3 RPS7 LRRC8B CDC37L1 PIGW RAN RPSA UAP1 RANBP6 TMEM126A CNOT9 TXNDC17 IARS1 RPS12 RPS3A RIOX2 SLC20A1 UGP2 LTV1 DCUN1D5 POPDC2 SLC36A4 ARMC8 GBE1 FKBP11 CCNYL1 ELOVL6 GNL3 USP12 CD274

Column: 13019_2025_3530_MOESM7_ESM.xlsx-Supplementary_Table_3-gene
Genes (5): RPS3A RANBP6 CRAT AMT CCDC159
